Paper: PMC4574752
Gene lists read by software from the paper's tables and supplementary files (Rummagene). Names were converted to human gene symbols, whatever the organism studied; row order is not kept.

Column: supp_049940.115_SuppTable2_Primers.docx-0-Primer
Caption: Supplemental Material
Genes (22): AURKB, CEBPB, DYRK2, EIF4EBP2, FGFR1OP2, HMGB3, HPRT1, INSIG1, JUND, KBTBD7, PAK2, PSMC6, RAB5B, RAC1, RBPJ, SIAH1, SIK3, STK4, TGFBR2, TNFRSF1B, UBE2D3, UBE3A

Column: supp_049940.115_SuppTable1_RNA.xlsx-Supplemental_Table_1-Unnamed_3
Caption: Supplemental Material
Genes (1352): AASDHPPT, ABCD3, ABHD13, ABHD14B, ABHD2, ABI1, ACAP2, ACOT8, ACSL1, ACSL4, ACTB, ACTG1, ACTR2, ACTR3, ADAT2, ADD3, ADRB1, ADSS2, AEBP2, AFF1, AFF4, AFTPH, AGFG1, AGPAT5, AIDA, AIG1, AK2, AK3, AKAP7, AKAP8, AKIP1, AKIRIN1, AKIRIN2, ALDH18A1, ALDH5A1, ALDOA, ALG10, ALG13, ALG2, AMD1, AMPD3, ANAPC13, ANAPC16, ANGEL2, ANKRA2, ANKRD12, ANKRD13C, ANLN, ANP32A, ANP32E, AP1M1, AP2A2, APC, APEX2, API5, APLP2, APOBEC3G, APOL6, APTX, ARAP2, ARCN1, ARF4, ARF6, ARFIP1, ARHGAP9, ARID4B, ARID5B, ARIH1, ARIH2, ARL2BP, ARL5A, ARL6, ARL6IP1, ARL6IP4, ARL6IP5, ARL8B, ARLN, ARMC10, ARPC2, ARPC5, ARPC5L, ARPP19, ARRDC2, ASAH1, ATAD1, ATAD2B, ATE1, ATF1, ATF4, ATG14, ATG3, ATG7, ATL2, ATM, ATMIN, ATP2A2, ATP2B1, ATP5F1C, ATP5IF1, ATP5MC2, ATP5ME, ATP5MG, ATP5MJ, ATP6AP2, ATP6V0D1, ATP6V0E2, ATP6V1A, ATP6V1C1, ATP6V1G1, ATXN1, ATXN3, ATXN7L3B, AURKB, AZI2, B3GNT2, B4GALT5, BACH2, BANF1, BAZ1A, BCDIN3D, BCL2A1, BCL2L13, BCLAF1, BCOR, BEX2, BEX4, BHLHE40, BICRAL, BIN2, BIRC3, BIRC5, BLCAP, BLMH, BLOC1S4, BMP2K, BNIP3, BPNT2, BPTF, BRI3BP, BRK1, BROX, BRWD1, BTF3L4, BTN3A3, BUB3, BZW1, BZW2, C16orf95, C1GALT1, C1orf52, C21orf91, C2CD3, C2orf69, C4orf46, C5orf15, C5orf24, C6orf62, C8orf33, C9orf85, CALHM6, CALR, CANX, CAPNS1, CAPZA1, CAPZA2, CARD8, CASD1, CASP6, CASP8AP2, CBFA2T2, CBFB, CBLL1, CBX3, CCDC117, CCDC32, CCDC50, CCDC69, CCL4, CCL5, CCNG2, CCNT1, CCNT2, CCR7, CCT3, CCT6A, CD164, CD2, CD200, CD247, CD28, CD3E, CD44, CD47, CD6, CD69, CD81, CD83, CD96, CD99, CDC14A, CDC37L1, CDC42, CDC42EP3, CDC42SE1, CDC42SE2, CDC50A, CDC73, CDK1, CDK12, CDK19, CDK2AP1, CDKN2AIP, CDS2, CDV3, CEBPB, CELF1, CELF2, CENPF, CENPI, CEP135, CEP20, CEP85, CEP85L, CERK, CERS5, CFAP68, CGGBP1, CHAC1, CHAMP1, CHD1, CHERP, CHMP5, CHORDC1, CHPT1, CHSY1, CHUK, CIRBP, CISD2, CLASP1, CLDND1, CLIC1, CLIC4, CLN6, CMAS, CMTM6, CNEP1R1, CNOT6, CNOT7, CNOT8, CNOT9, CNTLN, COMMD5, COPB1, COPS7A, COPS7B, CORO1C, COX6A1, COX7A2L, CPOX, CRBN, CREB1, CREM, CRLF3, CRLS1, CRTAM, CRY2, CSDE1, CSF2RB, CSNK1A1, CSNK1G3, CSNK2A1, CSNK2A2, CTBP1, CTDSP2, CTH, CTIF, CTTNBP2NL, CUL1, CUL4A, CUL4B, CXCL10, CXCR4, CYB5B, CYCS, CYP20A1, CYP2U1, CYRIB, DAAM1, DAPP1, DARS1, DAZAP1, DAZAP2, DCAF10, DCAF16, DCAF17, DCK, DCLRE1C, DCP2, DCTD, DCTN3, DCTN4, DCUN1D4, DDIT4, DDX17, DDX21, DDX39A, DDX3X, DDX6, DDX60, DECR1, DEK, DENND2D, DENND4C, DENND6A, DENR, DEPDC5, DERL1, DERL2, DHRS11, DHX40, DIAPH1, DIMT1, DLG1, DNAJA1, DNAJB1, DNAJB14, DNAJB9, DNAJC10, DNAJC8, DOCK10, DPH3, DPY19L3, DR1, DSN1, DSTYK, DTD2, DTX3L, DYNLRB1, DYRK2, DZIP3, EAF1, EBPL, ECHDC1, EDRF1, EEF1A1, EEIG2, EFR3A, EGLN3, EI24, EIF1, EIF1AD, EIF1B, EIF2AK2, EIF4E, EIF4E2, EIF4EBP2, EIF5, ELAVL1, ELF4, ELL2, ELOC, ELP5, EMC4, EMC6, ENOPH1, ENSA, EOMES, EPC1, EPC2, EPS15, ERAP1, ERAP2, ERBB2, ERG28, ERH, ERP29, ESYT2, ETF1, ETNK1, EVI2B, EXOC5, EZR, F11R, FAABTP, FAAH2, FAM107B, FAM114A2, FAM117B, FAM120A, FAM162A, FAM204A, FAM20B, FAM217B, FAM219A, FAM241A, FAM32A, FAM91A1, FAR1, FBXL14, FBXL20, FBXO3, FBXO33, FBXO38, FBXO42, FBXO9, FBXW11, FBXW7, FCHSD2, FEM1B, FGF13, FGFR1OP2, FKBP1A, FLOT2, FMR1, FOXJ3, FRYL, FUBP3, FYN, G2E3, G3BP2, GANC, GARRE1, GBP1, GBP2, GBP4, GBP5, GCA, GCH1, GDI2, GFM1, GGPS1, GHITM, GID4, GIMAP1, GIMAP8, GINS1, GK5, GLCCI1, GLIPR2, GLS, GLUD1, GMCL1, GNA13, GNAI3, GNAQ, GNB1, GNG10, GNG2, GNPDA1, GNPTAB, GOLGA4, GOLGA7, GOLT1B, GORASP2, GPATCH11, GPATCH2L, GPCPD1, GPR171, GPR183, GRK6, GSKIP, GSTA4, GTF2A1, GTF2H1, GTF2H2, GTF2H3, GTF3A, GTPBP1, HCLS1, HDDC2, HEATR3, HERC4, HERPUD1, HFE, HIC2, HIF1A, HIF1AN, HIGD1A, HIKESHI, HIPK1, HIPK2, HIVEP2, HK2, HLA-B, HMGB1, HMGB3, HMGN1, HMGN2, HMGN4, HNRNPA1, HNRNPA3, HNRNPAB, HNRNPD, HNRNPDL, HNRNPH1, HNRNPR, HNRNPU, HOXA1, HOXA7, HP1BP3, HPRT1, HPS3, HPS5, HS2ST1, HSDL1, HSH2D, HSP90AA1, HSPA13, HSPA4, HSPD1, HTATSF1, HUWE1, HYCC1, ID2, IDS, IER2, IER3IP1, IFI16, IFITM1, IFNG, IFT56, IKZF5, IL15, IL2RB, IL6ST, IMP3, INIP, INO80D, INPP4B, INSIG1, IP6K1, IPO5, IPO7, IPO8, IREB2, IRF2BP2, ISCA1, IST1, ITGA4, ITGA6, ITK, ITM2A, ITSN1, JADE1, JCHAIN, JKAMP, JMJD1C, JPT1, JTB, JUNB, JUND, KANSL1, KAT5, KAT6A, KATNBL1, KBTBD7, KCMF1, KCTD10, KCTD20, KCTD3, KDELR2, KDM2A, KDM4A, KDM4C, KHDRBS1, KIAA1191, KIF1B, KIF2C, KIF5B, KIFAP3, KIFC1, KLF6, KLHL2, KLHL24, KLHL5, KMT2E, KPNA2, KPNA3, KPNA4, KRCC1, KYAT3, LAMP2, LAMTOR1, LAMTOR3, LAPTM4A, LAPTM4B, LAPTM5, LAT, LBH, LCK, LCOR, LCORL, LCP2, LDHA, LEF1, LETMD1, LFNG, LGALS8, LHX6, LIN7C, LINS1, LMO4, LPIN2, LRFN1, LRPPRC, LRRC47, LRRC8A, LRRFIP1, LRRN3, LSM1, LSM11, LSM14A, LSM5, LSM6, LTAP1, LUC7L3, LY75, LYPLA1, LYPLA2, LYSMD2, LYST, LZIC, LZTFL1, MACROH2A1, MAGEE1, MAGOH, MAGOHB, MAL, MALT1, MAN2A1, MAP1LC3B, MAP3K1, MAP3K2, MAPK1, MAPK1IP1L, MAPK8, MAPKAPK2, MAPRE1, MARCKS, MARCKSL1, MARF1, MARK3, MAT2A, MAT2B, MATCAP2, MAX, MBD5, MBNL1, MBNL3, MBOAT7, MBTD1, MDC1, MDFIC, MDM4, MED13L, MED24, MED4, MED6, MEF2D, MFHAS1, MGAT2, MIB1, MICAL3, MICB, MICU2, MIEF1, MIGA1, MIOS, MIS12, MKLN1, MLXIP, MMD, MOCS2, MOG, MORC3, MORF4L2, MOSPD1, MOSPD2, MPHOSPH9, MPZL3, MRFAP1L1, MRGBP, MRPL3, MRPL54, MRPS27, MRPS33, MRPS6, MSL2, MSN, MTHFD2, MTIF2, MTMR12, MTMR9, MTNAP1, MTRF1L, MVB12B, MXI1, MYB, MYD88, N4BP1, N4BP2L1, NAA25, NAA50, NAMPT, NAP1L1, NARS1, NBN, NBPF10, NCBP2, NCK2, NCOA2, NCOA3, NCOR2, NDFIP1, NDFIP2, NDRG3, NDUFA5, NDUFAF7, NDUFS2, NEK7, NFKBIZ, NIFK, NKAPD1, NKIRAS1, NLRP11, NMNAT1, NNT, NOL7, NOP58, NOPCHAP1, NOTCH2, NPHP3, NPM1, NR1D2, NR3C1, NR6A1, NSD3, NSF, NSMCE1, NT5C3A, NUDT21, NUFIP1, NUP153, NUP35, NUP62, NUP62CL, OARD1, OAZ1, OCRL, ODAD1, OGFOD1, OPA1, OPN3, OPTN, ORC2, ORMDL1, OSBP, OSBPL8, OSTC, OTUD4, PAFAH1B1, PAFAH1B2, PAIP2, PAK2, PANK1, PANK3, PAPOLA, PAPOLG, PARG, PARK7, PARN, PARP12, PARP3, PATL1, PBRM1, PBX3, PCBP1, PCGF5, PCMTD2, PDE3B, PDE4B, PDE7A, PDGFA, PDIA6, PDLIM5, PDS5A, PDSS2, PDZD8, PFDN2, PGAM1, PGK1, PGM2, PHACTR2, PHB2, PHF12, PHF2, PHF5A, PHF6, PHF8, PHKA1, PHTF2, PIAS1, PIAS4, PIM3, PIN1, PIP4K2A, PIP4K2B, PJA2, PKIA, PKP4, PLCXD1, PLD6, PLEKHB1, PLPP6, PMAIP1, PMS1, PNISR, PNKD, PNPLA8, PNPO, POC1B, POGLUT3, POLE3, POLI, POLR2B, POLR2K, POLR3F, POMP, POU2F1, PPA1, PPIA, PPIL4, PPM1B, PPM1K, PPP1CC, PPP1R11, PPP1R18, PPP2R2A, PPP2R5C, PPP2R5E, PPP3CB, PPP4R2, PPP4R3B, PPP6C, PQBP1, PRELID1, PRELID3B, PREPL, PRKACB, PRKAG2, PRKAR1A, PRKAR2A, PRKCB, PRNP, PRPF19, PRPF31, PRPS1, PRPSAP2, PRR13, PRRC1, PRSS16, PSEN1, PSMA4, PSMB9, PSMC6, PSMD6, PSME1, PSME3, PSME4, PSMG2, PSMG3, PTBP1, PTGER4, PTGES3, PTMA, PTP4A1, PTP4A2, PTPN11, PTPN2, PTPN3, PTPRC, PTPRE, PUM1, PUM2, PURA, PXN, PYM1, QKI, QSER1, RAB10, RAB11A, RAB18, RAB1A, RAB27A, RAB28, RAB2B, RAB5B, RAB5C, RAB8B, RABGAP1, RAC1, RAC2, RALA, RAN, RAP1A, RAP2A, RAPGEF6, RASA2, RASSF5, RBBP4, RBBP6, RBM12, RBM17, RBM22, RBM25, RBM3, RBM39, RBM4B, RBMS1, RBPJ, RBX1, RECQL, REEP3, RER1, RETREG1, RETREG3, RFWD3, RFX3, RFX7, RGS1, RHNO1, RHOA, RIF1, RIGI, RIOK3, RIOX2, RIT1, RNF11, RNF114, RNF138, RNF14, RNF146, RNF149, RNF38, RNGTT, RPA2, RPL31, RPL35A, RPLP0, RPN2, RPRD1B, RPS10, RPS23, RPS27A, RPS27L, RPS6KA3, RPS9, RSF1, RSKR, RTF1, RTN4, RTRAF, RUBCN, RWDD4, RXYLT1, RYBP, RYK, S1PR2, SAMD9, SAMD9L, SAMHD1, SAMSN1, SAMTOR, SAR1B, SART3, SAT1, SCAF4, SCD5, SCOC, SDCBP, SEC23B, SEC24A, SEC31A, SEH1L, SEL1L3, SELENOH, SELENOI, SEMA4F, SENP7, SERBP1, SERP1, SERPINB9, SET, SETD2, SF1, SF3B1, SF3B3, SFT2D1, SFXN1, SGPL1, SH3BGRL3, SHC1, SHOC2, SIAH1, SIK3, SKAP1, SLAIN2, SLC12A6, SLC17A5, SLC18B1, SLC1A5, SLC22A5, SLC25A1, SLC25A12, SLC25A14, SLC25A44, SLC25A46, SLC25A6, SLC29A1, SLC2A3, SLC30A1, SLC30A9, SLC35A1, SLC35A3, SLC35B1, SLC35E1, SLC35F2, SLC38A2, SLC39A10, SLC39A11, SLC44A2, SLC7A6, SLF2, SMAD2, SMAP1, SMAP2, SMARCA2, SMARCAD1, SMARCE1, SMC5, SMCHD1, SMNDC1, SMS, SNAP23, SNRNP27, SNRPD1, SNRPD2, SNU13, SNX27, SNX3, SNX5, SNX6, SOAT1, SOCS3, SOCS4, SOCS5, SON, SOS1, SOS2, SOX13, SP100, SP140L, SP3, SPAG7, SPART, SPCS2, SPCS3, SPG21, SPIN1, SPOP, SPOPL, SPRED1, SPTLC1, SRD5A1, SRF, SRGN, SRP19, SRP72, SRP9, SRPK2, SRRM1, SRSF1, SRSF3, SRSF5, SRSF6, SRSF8, SS18, SS18L1, SSB, SSR1, ST13, STAG2, STAP1, STARD3NL, STAT1, STAT2, STAT5B, STAU1, STK26, STK36, STK38, STK4, STMP1, STOML2, STRBP, STRN, STX12, STX17, STXBP6, STYK1, SUB1, SUCO, SUMO1, SUMO2, SUMO3, SUMO4, SUN1, SVIP, SYF2, SYNE2, SYPL1, TACC1, TADA1, TAF1, TAF13, TAF4B, TAF7, TAF9B, TAGAP, TAGLN2, TANK, TAOK1, TAP1, TARP, TARS1, TATDN1, TBC1D4, TCEA1, TCERG1, TCF7L2, TDG, TDP1, TDRD3, TENT4B, TENT5C, TERF2, TET3, TFAM, TFCP2, TFRC, TGFBR2, TGFBR3, THUMPD1, TIFA, TIGIT, TIMM10B, TIPRL, TM2D3, TM9SF2, TM9SF3, TMC6, TMCC1, TMCO1, TMCO6, TMEM107, TMEM126B, TMEM131L, TMEM164, TMEM167A, TMEM209, TMEM229B, TMEM263, TMEM33, TMEM38B, TMEM50B, TMEM64, TMEM68, TMEM69, TMEM70, TMEM79, TMEM86A, TMOD2, TMOD3, TMPO, TMTC4, TMX1, TMX3, TNFAIP8, TNFRSF1B, TNFSF10, TNFSF13B, TNFSF4, TNFSF8, TNIP1, TNKS2, TOMM20, TOMM5, TOMM70, TOP1, TPD52, TPGS2, TRA2B, TRAM1, TRAPPC3, TRIM22, TRIM69, TRMT10A, TRMT10C, TRMT5, TRMT6, TSFM, TSN, TSNAX, TSPAN5, TSR2, TUBB, TVP23B, TWSG1, TXNDC17, TXNDC9, TXNL4A, U2SURP, UAP1, UBA2, UBA3, UBAP1, UBE2A, UBE2B, UBE2C, UBE2D1, UBE2D2, UBE2D3, UBE2E1, UBE2E3, UBE2F, UBE2G1, UBE2J1, UBE2K, UBE2L6, UBE2N, UBE2R2, UBE2V2, UBE3A, UBE4A, UBLCP1, UBN2, UBP1, UBQLN1, UFM1, UGCG, UHMK1, UQCRC2, USP1, USP15, USP33, USP34, USP36, USP38, USP42, USP8, VAMP2, VAMP3, VAMP7, VAPA, VAPB, VCPKMT, VDAC1, VEZF1, VKORC1L1, VMA21, VPS29, VPS54, VPS72, VRK3, WAC, WARS1, WBP11, WBP4, WDR36, WDR44, WIPI1, WNK1, WSB1, WSB2, WT1, WWP1, WWP2, XAF1, XIAP, XPO1, XPOT, XRN1, YARS1, YBX1, YBX3, YIPF4, YIPF5, YME1L1, YOD1, YPEL5, YWHAQ, YWHAZ, YY1, YY1AP1, ZBTB2, ZBTB38, ZBTB41, ZBTB44, ZC2HC1A, ZC3H15, ZC3H8, ZC3HAV1L, ZCCHC24, ZDHHC2, ZDHHC20, ZFAND5, ZFAND6, ZFP36L1, ZFP41, ZFP90, ZFX, ZMAT2, ZMAT3, ZMYM2, ZMYM3, ZMYND11, ZNF106, ZNF160, ZNF2, ZNF22, ZNF267, ZNF292, ZNF302, ZNF346, ZNF436, ZNF451, ZNF518B, ZNF573, ZNF579, ZNF599, ZNF638, ZNF670, ZNF677, ZNF678, ZNF691, ZNF736, ZNF77, ZNF770, ZNF791, ZRANB2, ZSCAN29, ZXDA
